Paper: PMC12811477 (part 2 of 2)
Gene lists read by software from the paper's tables and supplementary files (Rummagene). Names were converted to human gene symbols, whatever the organism studied; row order is not kept.

Column: mmc3.xls-Plasma_TX_24_UP-hsa-mir-33a-5p
Genes (178): ABCA1, ABCB11, ABHD2, ACSL4, ACTB, ADAM12, ADAM9, AGO2, AKAP11, ANKRD29, ARHGAP15, ARHGAP31, ARID5B, ARPC1B, ATF7IP, ATP6V0E1, BCL10, BMI1, BRWD1, BSDC1, BTBD2, CAPRIN1, CCDC171, CCDC71L, CDH6, CDK16, CEBPG, CMIP, CNOT4, CPT1A, CRK, CROT, CRY2, CSNK1G3, DCBLD2, DSC3, DUSP8, EDN1, EN2, ERBIN, ERO1B, EXOC4, FBXO30, FER, FOSL1, FOXP1, G2E3, GAS1, GIGYF1, GLCCI1, GLE1, GM2A, GPR137C, GTF2H3, GXYLT1, H2BC12, HADHB, HBS1L, HEG1, HIF1A, HMGA2, HMGB2, HOXA9, HSPA8, IER5, IRS2, ITGBL1, KCNK1, KCTD16, KLF9, KPNA4, LDHA, LIMA1, LRRC40, LRRC8A, MAPK8, MIER3, MLX, MRPL58, MYC, NADSYN1, NCOA3, NCOA6, NFYC, NPC1, NR2C2AP, NUFIP2, ONECUT3, OSBPL6, OSCP1, PABPC3, PALLD, PAPOLG, PAX4, PCGF2, PCM1, PDE8A, PGM3, PIM1, PIM3, PLEKHA8, PPARA, PPIC, PPP1R9A, PRKAA1, PRKCB, PSAT1, PTHLH, RAB5A, RAET1E, RAP2C, RBBP9, RBM33, RBSN, REEP1, RHBDD1, RMND5A, RNF157, RNF19A, ROS1, RPRD1B, RPS23, RRP7A, RTN3, RTN4, RUNDC3B, SAMD8, SATB2, SECISBP2L, SEMA7A, SERTAD2, SGMS1, SH3PXD2A, SHCBP1, SIX1, SKIL, SLC16A1, SLC30A1, SLC39A14, SLC7A5, SNTB2, SOCS5, SP1, SPIN4, SRC, SREBF1, SSR2, STRBP, STXBP2, STYX, TENT5C, TGOLN2, TIA1, TMEM170A, TMEM170B, TMEM65, TMEM98, TNS1, TRIM23, TRIR, TRPC4, TSG101, TSKU, TWIST1, UVRAG, VTI1B, XIAP, YWHAG, YWHAH, ZC3H12C, ZCCHC14, ZNF208, ZNF217, ZNF223, ZNF281, ZNF347, ZNF415, ZNF583

Column: mmc3.xls-Plasma_TX_24_UP-hsa-mir-143-3p
Genes (226): ABAT, ACOT9, ADAMTS4, ADH5, AGAP1, AIRE, AKR7A2, AKT1, AKT2, ANKRD9, ANKS4B, APOL6, ATP6V0E1, BAG3, BBC3, BCL2, BRAF, BRD2, BTF3L4, C1orf50, C2orf15, CALM3, CASP5, CCDC170, CCN2, CCR6, CD44, CDC25B, CENPP, CERS4, CHST10, CLEC17A, CMPK1, COL1A1, COL3A1, COL5A1, COL5A2, COMMD2, COX6B1, CREG2, CSRNP2, CTNND1, CTXN1, CYP2C9, DBT, DCTN6, DDX6, DNMT3A, DNTTIP2, DTNB, EEIG1, ELMOD1, ELP2, ENO4, EPB42, ERBB3, FAM120AOS, FAM241A, FAXC, FGD6, FHIT, FNDC3B, FSCN1, FSD2, GABARAPL1, GALNT6, GARIN1A, GGA2, GJD2, GLB1L, GLRA3, GLUL, GMEB1, GTF2H5, GXYLT1, HAAO, HK2, HNF4A, HOOK3, HRAS, HYPK, IER5, IGF1R, IGFBP5, IKZF3, IL10RB, IL13RA1, ITGB1, ITGB4, JAG1, JAKMIP2, KAT7, KCNJ3, KIAA0930, KLF5, KLK10, KRAS, LILRB1, LIMK1, LMNB2, LRAT, LRIT3, LRRC2, MACC1, MAGT1, MAP3K7, MAPK1, MAPK7, MCOLN2, MDM2, METAP1, MIER3, MMP13, MMP14, MMP2, MMP9, MT-CO2, MTA3, MYCBP, MYO6, MYPN, NAPEPLD, NCKAP1, NFATC1, NFIC, NFKB2, NFYB, NOS1, NPR1, NR2C2, NUBPL, NUCB1, NUDT3, OAS3, OAZ1, OR7D2, ORAI2, OSBPL8, OSTF1, PAPPA, PDGFB, PDGFRA, PGLS, PHAX, PIK3R1, PLCD3, PLEKHA1, PLEKHM3, PNPO, POLR3A, PPIL4, PPP2R2A, PPP2R5E, PRR23A, PRRC2B, PTGS2, RAB22A, RAB33B, RBM27, RCOR1, RER1, RNF125, RPS19, RPS27, RREB1, RRP7A, RUNDC1, SACK1F, SAMD8, SCN2B, SDC1, SECISBP2L, SERPINE1, SFT2D2, SGPL1, SKAP2, SLC25A16, SLC25A25, SLC25A33, SLC2A14, SLC30A9, SLC35F6, SMAD3, SMARCD2, SNX2, SP110, SPTLC2, STAR, STOX2, SWSAP1, SYT7, TAF1D, TECPR1, TERT, TFPI, THAP1, TIMM8A, TLR2, TMEM214, TMEM33, TNF, TRIM71, TRMT2B, TTC38, TTYH3, TUBB2A, TULP3, UBE2V2, UCK2, USP42, VOPP1, XIAP, YARS1, YWHAB, ZBTB37, ZBTB44, ZC3HAV1L, ZNF264, ZNF277, ZNF426, ZNF429, ZNF440, ZNF573, ZNF607, ZNF708, ZNF878

Column: mmc3.xls-Plasma_TX_24_UP-hsa-mir-185-3p
Genes (111): ABCC5, ABL1, ADCY9, AKT1, ANKLE1, ANKRD13B, APOBEC3C, ARHGAP40, ASB6, BAP1, BARHL1, CACNA1C, CAPN15, CERS1, CNBP, CNOT3, CTXN1, DCAKD, DDX39B, DLG5, FAM151B, FARSA, FBRS, FOLR1, FSCN1, GIGYF1, GK5, GRK3, H1-5, HMGA1, HSP90AB1, HSPA14, IDS, INTS3, ITPRIPL1, KDM6B, KMT2A, MAN2B2, MAPK1, MATCAP1, MDK, MKNK2, MTHFSD, MYBL2, NACC1, NCKAP5L, NECTIN1, NF2, NFIC, PALM2AKAP2, PEX26, PIAS4, PIM3, PKM, PKMYT1, POLR3G, POMGNT1, PPP1R11, PPP2CA, PROSER3, PRRC2B, PSMB6, PTDSS2, PTPA, RAB5B, RAPGEF1, RCC1L, RGS6, RNF40, SBF1, SCAF4, SCN2B, SEC22C, SEMA3F, SENP2, SERF1A, SERF1B, SFT2D2, SKI, SLC10A3, SLC27A1, SLC7A1, SLC7A5, SOX4, SPRY4, STAC, STIM1, SYNGR2, TESPA1, TET3, TEX261, TFAP4, TFPI, THRA, TIMM8A, TMEM109, TMEM127, TMEM63C, TRAF7, TRIP10, TXNRD3, U2AF2, U2SURP, UNK, USP37, VAV3, VPS37C, WBP2, ZBTB7A, ZC3H7B, ZNF689

Column: mmc3.xls-Plasma_TX_24_UP-hsa-mir-1250-5p
Genes (14): ANKRD33B, ATP1A1, DNAAF3, ELFN2, GMEB2, GNB1L, PNRC1, POU3F3, RAN, RPS2, RPS8, TMUB1, TPGS1, ZNF790

Column: mmc3.xls-Plasma_TX_24_UP-hsa-mir-548n
Genes (259): ABHD5, ACAD8, ACTB, AGO2, ANKEF1, ANKRD26, ANP32E, APOL4, AQP3, ARL4C, ARPC5, ARPP19, ASCC1, ATAD2, ATP6V0B, ATXN3, B3GAT2, BBX, BCLAF1, BLOC1S3, BMI1, BMPR1A, BRIX1, BTG1, CAMLG, CAMSAP2, CASP3, CBY1, CCNB1, CD2AP, CD300LG, CDC50A, CDC5L, CDCA4, CDCA8, CDK6, CEBPB, CEP104, CHD1, CHEK2, CLDN16, CLIP1, CLIP4, COASY, COMMD3-BMI1, CRCP, CREBZF, CRIPT, CRK, CRYBG3, DCK, DCLRE1C, DDB1, DDIT4, DDX3X, DHODH, DHX33, DNAJB4, DONSON, DPYSL2, DR1, DUSP3, E2F3, E2F7, EFCAB14, EFNA2, EGLN1, EIF5A2, ELL2, ERP44, FAM120AOS, FAM135A, FCHO2, FEN1, FGF23, FLVCR1, FNBP1L, FOXN2, GEMIN6, GMFB, GPBP1L1, GPR137B, GPR176, GPR26, GRM5, GRPEL2, H3-3A, HERPUD2, HHLA2, HMBOX1, HMGB2, HMGN2, HNRNPAB, HOOK1, ID2, IFT54, IGF1R, INTU, IPMK, ITGA2, ITGB1, ITGB8, JMJD1C, KATNAL1, KBTBD8, KDM5A, KHSRP, KIF1B, KPNA1, L2HGDH, LRATD2, LRRC55, LRRC59, LSM12, MAP4K5, MAVS, MCMBP, MED21, METTL8, MORF4L1, MPZL1, MRPS30, MTCH1, MTHFD2, MTMR6, MTUS1, MYLIP, MYO18A, NABP1, NDNF, NDRG1, NDST4, NECTIN3, NFATC3, NHS, NRIP1, NT5DC1, NUP42, NUS1, P4HB, PACRGL, PAK5, PANX1, PAWR, PCMTD1, PDE12, PEG10, PEX5L, PEX7, PFKFB2, PGK1, PLAGL2, PNISR, PPIL4, PPP1R15B, PPP1R3F, PPP6R3, PRKAR1A, PRR14L, PRRC1, PRRC2B, PSAT1, PTBP1, PTBP2, PTCHD1, PTDSS2, PTPDC1, PYGO1, RAB39B, RALGAPB, RBFOX2, RBM4B, REL, REST, RHOB, RLN2, RNF4, RNLS, RPAP2, RPL7L1, RPS6KA5, RRAS2, SALL3, SAMD12, SAR1A, SAR1B, SECISBP2L, SEMA4C, SENP3, SERBP1, SF3B3, SINHCAF, SIX4, SKI, SLC12A5, SLC25A36, SLC25A44, SLC35B3, SLC45A4, SLC5A3, SMG1, SMOC1, SNRNP27, SON, SOWAHA, SOX6, SPRING1, SRSF10, SSU72, STAT3, STX7, SUB1, SUCO, SVOP, SYNJ2BP, TARDBP, THAP6, TM6SF1, TM9SF3, TMEM131L, TMEM68, TNRC6A, TOGARAM2, TRA2B, TRIAP1, TRIM37, TRPS1, TSC22D2, TTYH2, TWF1, UBE2D1, VDAC2, VSNL1, WBP4, WDR26, WNK3, WTAP, XPO4, XPOT, YTHDC1, YTHDF1, YWHAE, YWHAQ, ZCCHC2, ZFAND4, ZFYVE21, ZMAT1, ZNF107, ZNF12, ZNF154, ZNF236, ZNF257, ZNF395, ZNF429, ZNF460, ZNF678, ZNF99, ZNRF2, ZWINT

Column: mmc3.xls-Plasma_TX_24_UP-hsa-mir-1197
Genes (74): AHR, AJAP1, AMFR, ANKFY1, AP3M2, APEX1, ATAT1, ATP1B3, ATP9A, BMPR1A, BTG2, BZW1, CAPRIN1, CDCA3, CDKN1A, CEACAM19, CITED4, CSKMT, DENND4B, ECE1, EDC3, EPHA2, EPHX2, ETV3, FAABTP, FEM1C, GALNT10, GPIHBP1, GTF2A1, HNRNPR, ICOSLG, KALRN, KLHL15, LASP1, LMNB2, LNPEP, LONRF1, MYLK4, NACC1, NFIB, NONO, NOS1AP, NUP210, OTUD7A, PIP5K1C, PLEKHM1, POP7, PPL, PSAP, PSMA7, PTMA, RAI1, RHBDD1, SCYL3, SETD5, SLBP, SLC44A1, SLIT1, SNAPC1, SOCS7, SRRT, STAT5A, STRADB, TEX22, TMEM229B, TNFAIP1, TNRC6B, TRIM2, UBTF, UGT8, WIZ, ZNF277, ZNF391, ZSCAN2

Column: mmc3.xls-Plasma_TX_24_UP-hsa-mir-3942-5p
Genes (79): ABLIM1, ACBD5, ACSBG1, ACTC1, AGO2, ARL6IP1, ATG12, ATP6V0B, ATP6V1E1, BAG4, BAHD1, BMI1, C22orf39, C5orf24, CEP55, CNKSR3, COMMD3-BMI1, CPEB2, CYP26B1, DEPDC1B, E2F7, EN2, EOGT, EPM2AIP1, ESD, ETV3, FDX1, FIGN, FLCN, FOXJ3, GAN, GRPEL2, HOXA10, IER3, IL6ST, INTU, ITM2A, KCNIP3, LCLAT1, MGLL, MPRIP, NRIP1, NUMB, PDZD8, PER1, PFN1, PRICKLE2, PRR14L, PTAR1, RAB14, RBBP4, RBBP6, RBM12, RGMB, RHNO1, RPL7L1, SBNO1, SCD, SDCBP, SERBP1, SESN1, SETBP1, SETD5, SHOC2, SLBP, SLC5A3, SNTB2, SNX18, SNX5, TBPL1, TGIF1, TMEM100, TNRC6A, TRIP4, TSLIG3A, UBE2B, VKORC1L1, VSNL1, YAF2

Column: mmc3.xls-Plasma_TX_24_UP-hsa-mir-4775
Genes (295): ABHD15, ACOT2, ADAMTS4, AEBP2, AGPAT5, AGTPBP1, AHR, ALG10B, ALOX5AP, AMOTL2, ANP32E, APOL4, ARPC2, ATF7IP2, BBX, C21orf58, CACNG1, CASP10, CCL5, CDC50A, CENPQ, CEP170, CFAP418, CHDH, CHORDC1, CHRNB1, CIAO2A, CISD2, CRAMP1, CTNNBL1, CTSB, CTTNBP2NL, CTU1, DCAF16, DCTPP1, DDAH1, DDIT4, DENND4C, DIPK2B, DKK3, DMXL1, DNAJC10, DSN1, DYRK2, EPB41L1, EPB42, EPGN, EPHA7, ERVV-1, FAM120AOS, FAM161B, FAM8A1, FANCF, FARSB, FBLN2, FBXL13, FHL2, FMC1-LUC7L2, FSD2, GDPGP1, GGCX, GLO1, GMEB1, GNAQ, GNG12, GPATCH11, GPN2, GPR141, GPR155, GRAP2, GRIK4, GSE1, GSKIP, GSR, HABP4, HMGA2, HNRNPF, HOXA10, HUWE1, HYPK, IL7R, INTU, IREB2, ITPRIPL1, JCAD, KCNT2, KHSRP, KIAA0930, KIAA1614, KIAA1958, KIF1C, KLF12, KRABD4, KREMEN1, KRTAP13-2, LAPTM4B, LETMD1, LILRB1, LIMA1, LMBRD2, LRRC58, LUC7L2, LYRM7, LZIC, MAGEA3, MAGEA6, MALT1, MANEAL, MAP2K6, MAP3K5, MAPK14, MAPK8, MBNL1, MED10, MED13, METTL8, MIXL1, MOGAT1, MON1B, MRPL19, MRPL50, MRPS10, MSH3, MTCL3, MUC20, MXI1, MYADM, NCALD, NCKAP1, NDUFV3, NECTIN4, NEO1, NFIB, NFRKB, NHLRC2, NHS, NMNAT1, NOA1, NOM1, NPFFR1, NPR1, NQO2, NRIP2, NSD2, NUCB1, NUP205, NUP42, NUP58, ODR4, OGFOD3, OIP5, OR9Q1, PALLD, PARP1, PAXBP1, PBOV1, PCDH11X, PCDH11Y, PCYOX1, PDE4C, PEX11A, PGPEP1, PHC3, PIGM, PIGP, PIWIL2, PLA2G7, PLCL1, PLEKHA2, PMAIP1, PNPLA3, POLR3A, POU2F1, PPARGC1A, PPIL2, PPP2R1A, PPWD1, PRKD2, PRR15L, PRRC2B, PTBP2, PTP4A1, PYROXD1, QNG1, RAB10, RAB13, RAB3B, RAB9B, RABGEF1, RACGAP1, RAD51, RAP2C, RASA4, RDH11, RHOBTB3, RHOH, RIMS4, RNF141, RORA, RTN3, RWDD1, SCARB2, SEC23B, SELENOI, SGIP1, SGMS1, SH3KBP1, SIAH2, SKP1, SLC24A2, SLC25A32, SLC25A4, SLC25A45, SLC35E4, SLC35F6, SLC38A9, SLC66A1, SLC67A2, SLC71A1, SLC7A14, SLC8A1, SMAD7, SMIM14, SMIM9, SMNDC1, SMU1, SNED1, SOCS7, SPIC, SPN, SPNS1, SPPL3, SPRY4, SRSF10, SSBP2, SSPN, SVIP, SYT13, TBX18, TCN2, TEAD3, TENT4A, TET2, THAP8, THG1L, TIMM29, TK1, TM4SF1, TM6SF1, TMEM120B, TMEM33, TMEM67, TMOD3, TNFRSF11A, TNFSF14, TNPO1, TRIM38, TRIM72, TRUB1, TSHZ2, TTC38, TTC9, TTR, TUB, TVP23C, UBN2, UGGT1, UHMK1, USP37, VCF1, VHLL, VKORC1L1, VPS4A, WAC, WASL, WDR59, WNK1, WTAP, WTIP, YIPF4, YWHAE, ZBTB7A, ZDHHC20, ZFP14, ZFP37, ZMIZ2, ZNF260, ZNF264, ZNF276, ZNF366, ZNF383, ZNF507, ZNF519, ZNF573, ZNF71

Column: mmc3.xls-Plasma_TX_24_UP-hsa-mir-98-3p
Genes (114): AASDHPPT, ABCC4, ACP1, ACVR2B, ADH1B, AFAP1, ALDH1A3, ALG10B, ANAPC16, ARAP2, ARID1B, ASB11, BRI3BP, BRPF3, BTG1, C1orf52, CD99, CDKN1B, CNKSR2, COPB2, CREB1, CREBRF, CREBZF, CSTF2, DIP2A, DLX2, DSG2, DUSP6, E2F5, E2F8, EIF4A2, EN1, FZD5, GABRG1, GPRIN3, GREM1, GSK3B, HAT1, HBP1, HMGB2, HNRNPU, IRF2BP2, ITGA3, KANSL1L, KLF10, KLHL15, LANCL3, LCOR, LDLR, LUZP1, MBNL1, MDM2, MGAT4C, MRPL35, MSH6, MSMO1, MTFR1, MYADM, MYOM2, NCOA7, NDUFAF7, NOLC1, NRAS, NRBF2, OCIAD1, PAPOLG, PCTP, PGGT1B, PHF8, PHKA1, POLA2, PPIL3, PPIL4, PPP1R10, PURA, RBM12B, RNF11, RORA, RPS16, RS1, RUFY2, RUVBL2, SEC24A, SEMA4D, SENP1, SFT2D3, SGMS1, SHOC2, SIPA1L2, SLC16A14, SLC35A5, SMAD2, SPAG9, SRI, SYF2, TES, TM4SF1, TOR1AIP2, TP53INP1, TTC33, TWIST1, UBXN2B, USF3, VEZF1, WEE1, WNK1, ZNF136, ZNF181, ZNF256, ZNF264, ZNF546, ZNF585A, ZNF652, ZNF800

Column: mmc3.xls-Muscle_TX_12_UP-hsa-mir-455-5p
Genes (99): AHI1, APLP2, ARC, ATP13A3, BCDIN3D, BNC2, C15orf40, CAMSAP1, CCNI, CD36, CDKN1B, CRKL, DARS2, DDX3X, DDX4, DEPDC1B, DNAJC18, DRG1, DSN1, DYRK1A, ERCC4, ETS2, FAM229B, FBXO28, FHIP2A, FKBP9, G3BP1, GSG1, HOXA1, IGSF9B, IPO7, KLHL15, KPNA3, LETM2, LYPD3, LYRM7, MAP3K9, MGRN1, MOB3B, MOGAT1, MTPAP, MYBL1, MYLIP, NCSTN, NT5C1B, NT5C1B-RDH14, NUFIP2, NUP54, OTX1, PABPC4L, PATL1, PCCA, PCCB, PCLAF, PIK3R1, PIWIL2, PLEKHA6, POLI, PRKD2, PRR13, PTPRB, QKI, RAB18, RASSF2, REL, RHOH, RPS14, RPS6KB1, RUNX1T1, SEPHS1, SLC1A5, SLC9A7, SOCS3, SOX11, TCF23, TIPE1, TMC7, TMEM170A, TRIM23, TRIM33, TRPV2, TRUB1, TXNL1, UBA7, UBASH3B, UBXN2B, VAV3, WDR26, YIPF6, ZBTB34, ZFAND5, ZNF117, ZNF134, ZNF138, ZNF354C, ZNF460, ZNF544, ZNF625, ZNF772

Column: mmc3.xls-Muscle_TX_12_DOWN-hsa-mir-197-3p
Genes (406): ABCA6, ABCC3, ABHD18, ACTG1, ACTL9, ACVR1, ACVR1B, ADAR, ADIPOR1, ADNP2, AGO1, AGR2, AGTPBP1, AK3, AKAP6, ALDOA, ALG1, ALMS1, ALX1, ANTXR1, ARGFX, ARSL, ART4, ATAD3C, ATF6B, ATP11A, ATP1A1, ATP1A2, ATP2A2, ATP5MC1, ATP8B1, ATXN3, BACE2, BCR, BMF, BORCS7, C19orf47, C1orf115, C2orf68, C6orf132, CACNG8, CASP10, CBX5, CCDC90B, CCNA2, CCNG1, CD82, CDC73, CDK10, CDKL1, CEP152, CEP19, CES1, CGAS, CHD4, CHEK1, CHIC2, CHSY1, CHTOP, CKS1B, CLEC17A, CLIC1, CLN8, CLPP, CMBL, CNBP, CNNM3, COL22A1, COL4A6, CPAP, CPNE6, CPSF1, CPT1A, CRISPLD2, CSNK1E, CTCFL, CYB561A3, CYCS, CYLD, CYP2W1, DBT, DCBLD2, DDX19B, DENND6A, DGCR8, DIPK2B, DLC1, DMXL1, DNASE2, DNLZ, DPH1, DPP8, DPYSL3, DYRK2, E2F4, EEF1A1, EHD2, EIF4E, EIF4H, EIF5AL1, FASN, FBXL13, FBXW7, FGB, FGD4, FKBP4, FOXJ2, FOXJ3, FOXN3, FOXO3, FPR1, FRMPD3, FUS, G3BP1, GALT, GAN, GAPVD1, GDE1, GDF7, GGT7, GLA, GMEB1, GMPS, GNA14, GNE, GOLGB1, GORASP2, GPN2, GPR156, GPR26, GSTK1, GSTM5, GSTO1, GTF2H3, H2AZ1, HACD4, HARBI1, HBS1L, HEATR5A, HIPK3, HMGN1, HNF4A, HNRNPA1, HNRNPA2B1, HNRNPD, HNRNPH1, HNRNPR, HOXA13, HPN, HSPA1B, HSPA4, HSPA6, HSPD1, IARS2, ICA1L, IDH3B, IER3, IER3IP1, IFNAR1, IFT38, IGFBP5, IL18, IL1R1, INTS4, IPO9, ISYNA1, IYD, JARID2, JTB, KIAA0586, KIAA1958, KIF1B, KLC1, KLF10, KLHL27, KPNA5, KREMEN1, LAIR1, LARS1, LDHB, LIPG, LMOD3, LRIT3, LRP4, LRPAP1, LRRC58, LYPLA1, LZIC, MAML1, MANEAL, MAP4K2, MAPK1, MCM7, MED16, MED24, MEGF9, METTL4, MICA, MINDY2, MIOX, MKRN1, MLN, MMP23B, MORC3, MORN2, MRM2, MRPS10, MRPS16, MSI1, MSRB3, MT-ND6, MTHFD1, MYH10, MYH9, MYO6, MYOZ3, NAA50, NEK4, NEMP2, NGDN, NKD2, NKPD1, NME2, NOA1, NRL, NSUN5, NUBPL, NUCLEOLIN, NUDT3, NUS1, ORAI2, ORMDL2, ORMDL3, OTUD6A, OVCH2, PALD1, PBX2, PCYT1A, PDCD4, PDF, PDIK1L, PDZRN3, PEX13, PFAS, PGPEP1, PHAX, PHC3, PHF20, PHPT1, PIPOX, PLCB3, PLEKHG2, PLIN3, PMAIP1, PMPCA, PNPLA3, POLR3A, PPDPF, PPIA, PPP2CA, PRIM1, PRKAR2A, PRKD2, PRKX, PTBP3, PTPN14, PTPRT, PURB, QSOX1, RAB28, RAB31, RAB3B, RAD23B, RAD51, RAN, RANGAP1, RAVER2, RBM15B, RBM27, RBM4, RBM41, RBM4B, RDH11, RFX1, RGS16, RNF222, RNFT2, RPL13A, RPL14, RPL22, RPL7A, RRAD, RRP36, RSBN1L, RSRC2, RUVBL1, RXRB, SAMD8, SCD, SEC24A, SEMA6B, SERPINA3, SETD1B, SH3BP2, SHE, SHISA9, SKP1, SLC16A5, SLC35E1, SLC4A1, SMCR8, SNU13, SNX1, SNX22, SOD1, SOD2, SOX11, SPART, SPATA2, SPIDR, SPPL3, SPRING1, SRCAP, SS18, SSC5D, STEAP2, STMN3, STRN, STX12, SUDS3, SYNGR1, TADA2A, TAF4B, TANGO2, TAOK1, TCOF1, TENT5B, TERT, TFDP2, THEMIS2, TIAL1, TMEM154, TMEM192, TMF1, TMSB4X, TMX4, TNRC6B, TRAP1, TRAPPC1, TRAT1, TRIM72, TRMO, TRMT9B, TRPV2, TSEN34, TSPAN14, TSPAN3, TSPYL1, TTC8, TTPAL, TULP4, TUSC2, TYRO3, UBA2, UBN2, UEVLD, UMPS, UQCRB, USO1, UTP4, UTP6, VDAC1, VPS41, WASF2, WDPCP, WDR6, WNK1, YIPF4, YOD1, ZBTB40, ZDHHC22, ZFAND4, ZFR2, ZMIZ2, ZMYM1, ZNF101, ZNF175, ZNF208, ZNF274, ZNF302, ZNF318, ZNF324B, ZNF354A, ZNF384, ZNF417, ZNF551, ZNF584, ZNF616, ZNF677, ZNF70, ZNF708, ZNF747, ZNF784, ZNF793, ZNF813, ZYG11B

Column: mmc3.xls-Muscle_TX_12_DOWN-hsa-mir-483-5p
Genes (141): ABHD15, AKAP6, ALCAM, ALG10B, API5, APOBEC3F, ARGFX, ART4, ATP5MC1, BACE2, BARHL1, BORCS7, C19orf47, CACNG8, CAPZB, CBS, CCS, CKB, CLSPN, DENND6A, DPP8, EMC8, ETV7, FAHD1, FHIP2B, FLYWCH2, FN3K, FOXC1, FOXJ2, G3BP1, GDE1, GFRA1, GMEB1, GNE, GPC6, GPR156, GRK3, GUCA1B, HAND2, HEATR5A, HIC2, HINFP, IFNAR1, IGDCC3, IL21R, ILDR1, IPO9, KANK2, KIAA1549, KLHL27, KREMEN1, LARS1, LAYN, LMOD3, LYPLA1, MACC1, MAP4K2, MAPK3, MAPKAPK2, MAVS, MCRIP2, MINDY1, MIOX, MLLT1, MLLT6, MLXIP, MUC3A, NAV1, NCBP2, NDUFV3, NEK8, NFIX, NOTCH3, NTMT1, NUCB1, ORMDL2, P4HB, PCSK9, PDGFRA, PEX26, PGAM1, PGAM4, PHF20, PLEKHG2, PLIN3, POLR3A, PPDPF, PRKN, PRRT2, PSPH, PTMA, PTPN14, PURB, QNG1, RASSF9, RHOA, RHOBTB3, RNF19B, RNF20, RO60, RRP36, RSBN1L, SACK1H, SLC26A2, SLC35B2, SMARCD1, SPON2, SPPL3, SRF, SRSF10, STX6, SUSD1, SYT7, TAOK1, THAP1, TIMM22, TIMM29, TNFAIP8, TRAF1, TRAT1, TRMT9B, UTP6, VHL, WDPCP, XPC, YIPF4, ZFAND4, ZMYM1, ZNF101, ZNF276, ZNF384, ZNF556, ZNF662, ZNF677, ZNF70, ZNF708, ZNF747, ZNF793, ZNF813, ZYG11A, ZYG11B

Column: mmc3.xls-Muscle_TX_12_DOWN-hsa-mir-1226-3p
Genes (224): AAMP, AATF, ABCG8, ABHD14B, ABLIM1, ACIN1, ACTG1, ACTN4, ADAR, AKIP1, AKR1B1, ALDH1B1, ANTXR1, AP2M1, ARHGEF28, ARL6IP4, ASCC3, ASTL, ATP2A2, ATP6AP2, ATP9A, ATXN2, ATXN7L3B, AVL9, BAG6, BIRC5, BLMH, BRMS1L, CABIN1, CACNG8, CCDC47, CCDC86, CDC73, CDCA3, CEBPA, CENPF, CHD3, CHEK1, CKAP4, CMTR1, CNBP, CNTNAP3, CSDE1, CTDNEP1, CTNNB1, CXCL10, CYB5B, DDT, DHTKD1, DLC1, DUT, EDC4, EEF1A1, EHD1, EHHADH, EIF3C, ELMO1, EPB41L1, ERCC2, EXOC8, FADS3, FADS6, FAM107A, FAM168B, FAM3C, FAM53C, FGFR1, GABPB1, GABPB2, GALNT2, GCN1, GIMAP8, GLRX3, GLUD2, GNPNAT1, GPAT4, GPBP1L1, GPR26, GPX1, GRIK3, H4C2, H4C3, HSP90AA1, HSP90AB1, HSPA1B, HSPA9, HSPB8, ICOSLG, IDH1, IGF1R, IGFBP5, INMT, INTS11, IPO7, IRAK1, IRF2BP2, ITGA10, ITPA, ITPR3, JUNB, KARS1, KCNC3, KCNMB1, KDM2A, KIAA1671, KIF4B, LIMS1, LONRF1, LTAP1, MAZ, MBD4, MBTPS2, MCM2, MCUR1, MOCOS, MORF4L1, MRGPRF, MRM2, MRPS26, MSANTD1, MUC1, NCKIPSD, NDRG3, NDUFA10, NDUFA5, NDUFS7, NDUFV3, NOP2, NTMT1, NUP98, P3H4, PAF1, PANK3, PBRM1, PCYT1A, PDIK1L, PFKL, PIK3R4, PIM2, PIP5K1A, PKN3, PLXNA4, PMPCA, PNRC1, PPIA, PRPF6, PSMB2, QPRT, RABGGTB, RABL6, RACK1, RBM10, RBM27, RCC2, RFT1, RLIG1, RNF135, RNF40, RPA2, RPH3AL, RPL35, RPL36A, SACS, SBK1, SCAMP1, SCAMP4, SGPL1, SH3BP5, SHISAL1, SIMC1, SLAIN2, SLC1A5, SLC25A39, SLC35F6, SLC36A1, SLC39A9, SLC43A1, SNU13, SNX13, SORBS2, STX12, SUN2, SURF2, TAMALIN, TBC1D16, TBX18, TBX3, TERT, TM9SF4, TMEM25, TMEM250, TNFRSF9, TOP2A, TRIM67, TUBB4A, TUBB4B, UBE2A, UBE2G1, UBE2Q1, UQCC1, USP1, USP24, UTP4, VAV3, VPS51, WDR1, WDR45B, XYLT2, ZBTB39, ZBTB4, ZBTB40, ZBTB7B, ZC2HC1C, ZDHHC4, ZFP69B, ZNF106, ZNF154, ZNF195, ZNF248, ZNF395, ZNF417, ZNF525, ZNF629, ZNF780A

Column: mmc3.xls-Muscle_TX_12_DOWN-hsa-mir-1246
Genes (43): ADCY9, AKR7A2, ANXA4, ARHGAP15, AXIN2, BRI3BP, CALM2, CBX3, CEP162, CHD7, CKS2, CRADD, CREBRF, CTC1, DYRK1A, GDE1, GPATCH11, GSK3B, HTR7, LMNB2, MATCAP2, MED4, MPP2, MSH3, NFIB, PIM1, PLAGL2, PRKAR1A, PTPRD, PYGO1, RORA, RRP8, SHOX2, SKIL, SRRT, TAOK1, TAPBP, TMBIM4, USP48, ZNF480, ZNF502, ZNF763, ZNF85

Column: mmc3.xls-Muscle_TX_12_DOWN-hsa-mir-1307-3p
Genes (235): ABCB5, ABHD2, ACSL6, ACTB, ACTG1, AKR1D1, APOBEC3A, APTX, ARHGEF39, ARSA, ATG14, BMERB1, BORCS5, BTN3A2, C17orf75, C3, C6orf132, CAPZA2, CAVIN4, CCDC142, CCDC170, CCDC32, CCR6, CCS, CDC14B, CDK4, CDKN3, CIAO1, CIC, CNKSR3, COA8, COMMD9, CRISPLD2, DDX19B, DENND5B, DIP2A, DIS3L, DNAAF10, DNAJC22, DNAJC28, DOCK7, DSG3, EDARADD, EEF2K, EMC3, ENSA, ERAP2, ERC1, ERGIC1, ESF1, EXOSC10, FAM120AOS, FGFR1, FMC1-LUC7L2, FMN1, FOXK1, FXN, G6PC1, GABPB1, GARIN1A, GATA6, GBP4, GINM1, GJD3, GK5, GLYAT, GMDS, GNB4, GNE, GPR161, GSTM3, H2AC12, HEYL, HINFP, HMGB1, HOOK3, HPSE, HS3ST1, HSD17B12, IL10RB, IL6R, IRF1, ISG20L2, ITIH5, ITPRIPL1, KCMF1, KCNJ6, KDM5A, KIAA1614, KLHL7, KRABD2, LDLR, LIMS1, LRIG2, LRRC8B, LUC7L2, MAP7, MAPK1, MAVS, MCTS1, MED7, MELK, METTL14, MOGAT3, MREG, MRI1, MRPL36, MRPL37, MRPS23, MSANTD4, MTMR10, MYO1F, NEK6, NKAP, NOL10, NPTXR, NQO2, OGFOD1, OPTN, ORAI2, ORC6, OXA1L, PACS1, PCDHA6, PDLIM3, PEX26, PEX5L, PHLDA3, PHLPP1, PI4K2B, PIAS4, PLEKHG4B, PLEKHM3, PNMA8A, PNPT1, POC1A, POLQ, PPIA, PROSER2, PRPF38A, PRPF4, PRR23A, PSMB2, PSMB5, PTAFR, PUS10, PXMP4, QRSL1, RAB10, RAB27A, RAB40B, RAB9A, RHBDL2, RNF11, RNF222, RPL34, RPS28, RSBN1L, RSPH3, SCO1, SEMA3E, SF3B1, SF3B5, SFN, SGO1, SGPP2, SHANK2, SLC10A6, SLC1A5, SLC25A51, SLC35E1, SLC43A2, SLC47A1, SLC60A2, SMG1, SMYD4, SNRPA, SNRPD1, SNX22, SP110, SPINDOC, SRARP, ST3GAL2, STXBP2, SWSAP1, SYNRG, TAS2R5, TECPR1, TEP1, THBS2, TIMM29, TIPE1, TMIGD2, TNFSF14, TNRC18, TPCN2, TPGS1, TRIM72, TRMT10B, TSPAN14, TSPAN6, TUBD1, UGGT1, USP49, VEZT, VPS18, VSIG1, VSIG2, VSTM4, VWC2, WASF2, WDR31, YBX1, YIPF5, ZBTB25, ZBTB43, ZFP82, ZNF101, ZNF207, ZNF284, ZNF333, ZNF385A, ZNF417, ZNF419, ZNF430, ZNF431, ZNF439, ZNF485, ZNF561, ZNF652, ZNF655, ZNF682, ZNF695, ZNF841, ZNF85

Column: mmc3.xls-Muscle_TX_12_DOWN-hsa-mir-4449
Genes (17): AKT1S1, BSG, C6orf141, CARD10, F8A2, F8A3, GK5, GOLGA8J, INKA2, NF2, PTGES2, SLC29A2, STXBP2, TOR2A, VPS37B, ZFHX3, ZNF487

Column: mmc3.xls-Muscle_TX_24_DOWN-hsa-mir-1287-5p
Genes (61): AGBL5, ATP5PB, BCL7B, BSCL2, CLCN6, DNAJC10, DSN1, FAM241A, FAM89A, FEM1A, FHDC1, GAS7, GDI1, GNB1, GNG12, GPR137C, GRK7, H2AX, H2BC5, ISY1-RAB43, ITGA3, ITPA, LAMTOR3, LCOR, LITAF, LONP2, MAP3K9, MED16, MFAP2, MYCN, MYO1C, NDRG1, NME6, PARVB, PLEKHA2, PLXNA1, PNMA2, POTED, POTEG, POTEM, PSMD7, PTEN, RAB32, RAB43, RFX7, ROBO1, SHISA9, SOD2, SOX17, SULT1B1, THY1, TIPE1, TVP23B, TVP23C, TXK, UBB, UFSP2, UQCC3, UTP18, VIM, ZNF790

Column: mmc3.xls-Muscle_TX_24_DOWN-hsa-mir-4787-3p
Genes (17): CCDC174, CRTC1, ERVV-1, FRMD8, FUBP1, GTPBP10, KIAA1614, MIB2, PCBP2, PRLR, PROX1, PTCH2, REPIN1, RPL35, TBXA2R, TVP23C, ULBP3

Column: mmc3.xls-Adipose_TX_12_UP-hsa-mir-671-5p
Genes (154): ABHD14A-ACY1, ACTR2, ACY1, AGO2, AGO4, ANGEL1, ARL6IP4, ASAH2, ASCL2, ATP1B3, ATP2A2, BAZ2A, BCAP31, BCL2L13, BMP8A, C11orf24, C17orf58, C8orf58, C8orf82, CAPN15, CBX4, CCDC6, CDC123, CDK2AP2, CEP85, CHERP, CHPF2, COA4, CORO1C, CPNE2, CRLF3, CRTC3, CSK, CTNNBIP1, CYP46A1, DCAF17, DDX39B, DNAJC11, ENTPD1, EPB41, EPHX4, ERGIC2, FBRS, FBXO36, FGF19, FMNL3, FOXM1, FOXO3, GATA2, GJD2, GPI, GRWD1, GSKIP, H2AC18, H3C12, HDAC1, HJURP, HMGA1, HNRNPUL1, HRH2, HSPB8, ICOSLG, INPPL1, ISY1, KIF6, KLHL21, KMT2A, KRAS, LCT, LGALS3BP, LIN7C, LRRN2, M6PR, MAFK, MAOB, MARVELD1, MCTS1, MELTF, MEPCE, METTL23, MINK1, MKKS, MOSPD3, MPZL3, MTCL3, MYH9, NACA, NCS1, NDUFA3, NDUFAF3, NR4A3, NRSN2, NUP50, OGT, OR2D2, OXA1L, PAX1, PHACTR4, PIP4K2C, PKNOX2, PLAGL2, PODXL, POR, PPP1R18, PPP2CA, PRPS1, PRR14L, PSMB2, PSMF1, PTBP1, R3HDM2, RAB3IP, REXO1, RPL23A, RPL3, RREB1, RTN3, SATB2, SCUBE1, SLC7A1, SLC7A5, SMARCB1, SMUG1, SOD2, SOX17, SPATA13, SREBF1, TAF8, TMEM151A, TMEM201, TRIM2, TRPM6, TSN, TXNRD2, U2AF2, UBE2C, UBE2Z, USP21, VAV3, VGLL4, XPO4, XRCC6, YPEL2, YWHAZ, ZBTB4, ZDHHC9, ZFP36L2, ZNF224, ZNF391, ZNF442, ZNF585B, ZNF646, ZNF678, ZNF853
